Paper: PMC9652311
Source: Rummagene, which extracts columns of genes from supplementary tables. Genes are given as human symbols even where the study used another organism, and not in the table's order.

Column: 41467_2022_34367_MOESM4_ESM.xlsx-TableS3-Unnamed_0
Genes (216): ACKR1, ACTC1, ADCYAP1, ADTRP, AEBP1, ALKBH5, ALPK1, ANAPC13, AP1G2, ARHGAP25, ASB2, ASB6, ATP2C2, ATP7A, AZIN2, BAIAP2L2, BCL2L11, BNIP3, BTBD3, C6orf62, CAMK1G, CBLN2, CCDC102B, CCDC110, CCDC59, CCDC80, CCNYL1, CD38, CD6, CDH12, CHRNA6, CLIC5, CLU, CMTM4, CNIH3, CNTNAP2, COL11A1, COL23A1, COL27A1, CPLX2, CRABP2, CREB3L3, CTXN3, CYP51A1, DACT3, DBX2, DCUN1D3, DDI2, DPP6, DSP, DUSP11, DUSP3, DUSP6, ECRG4, EPCAM, ERICH1, EXOSC2, FAABTP, FAM163B, FAM234B, FBXO11, FBXO3, FGD1, FOXF2, FREM3, GALNT16, GKAP1, GMPPB, GNLY, GOLPH3L, GORAB, GPHN, GPR19, GPR22, GPR26, GPR83, GREB1L, GRM3, GULP1, HACD1, HAUS4, HCN3, HDAC5, HDAC9, HEATR3, HRH3, HSD17B11, HSPB3, HSPB8, IGFBPL1, INSYN1, ITFG2, ITGA8, ITGB5, KAT5, KCNN2, KLF11, KRT31, KRTCAP3, LAMA2, LAMP5, LDB1, LONRF3, LRRC32, LRRC4C, LXN, MAML3, MELTF, MGAT4C, MINPP1, MPPE1, MPPED1, MRAP2, MRPL50, MST1R, MTHFD2L, NANOS3, NECTIN3, NELFA, NMNAT3, NRP1, NRSN1, NT5DC2, NXPH2, OLFML2A, OSCAR, OSTN, OVOL2, PAM, PATJ, PCBP3, PCDH10, PCDHB4, PDGFD, PEX16, PIK3CD, PKP2, PLCH1, PLK3, PLOD2, PNPLA3, PPEF1, PRKX, PROCA1, PRRX1, PRXL2A, PTPA, RAB3C, RBP1, RIPK1, RNASEH1, RNF182, RPH3AL, RRP8, RTP1, RTP4, SC5D, SCRG1, SCYL3, SDHAF4, SIRAL1, SLC17A6, SLC25A42, SLC6A13, SLFN11, SMPD1, SNORC, SORCS2, SPEF1, SPRY4, SRSF11, SRSF4, STBD1, STEEP1, STRIP2, SULF1, TAP2, TAPT1, TBC1D17, TCERG1L, TCIM, TENM4, TEX30, TFRC, TGFBI, THSD7A, TMEM117, TMEM232, TMTC3, TNC, TNFRSF14, TRABD2A, TRAF3, TRMT61A, TSPAN33, TUBA1B, TUBA4A, VAMP5, VCX, VIT, WDR97, WFDC1, WNT10A, WNT2B, WNT3, YBX2, ZBTB49, ZC2HC1A, ZFP37, ZFYVE27, ZIC1, ZIC3, ZNF594, ZNF662, ZNF704, ZNF766
